Paper: PMC5592921
Gene lists read by software from the paper's tables and supplementary files (Rummagene). Names were converted to human gene symbols, whatever the organism studied; row order is not kept.

Column: 2931.nxml--Unnamed_1
Caption: heterogeneous set titled “Others” which includes genes for which fewer ASP-siRNAs (<10) were reported (**Table 4**)  Performances of the SVM models during 10-fold cross-validation using LOTOCV methodGene NameAPPARCOL1A1COL3A1COL6A3COL7A1HTTKRASKRT12KRT5KRT6aKRT9LRRK2OthersP. LuciferasePPIBPRNPPSEN1SNCASOD1TGFBITP63
Genes (19): APP AR COL1A1 COL3A1 COL6A3 COL7A1 HTT KRAS KRT12 KRT5 KRT9 LRRK2 PPIB PRNP PSEN1 SNCA SOD1 TGFBI TP63
